Paper: PMC7523691
Source: Rummagene, which extracts columns of genes from supplementary tables. Genes are given as human symbols even where the study used another organism, and not in the table's order.

Column: ioaa075.nxml--Protein
Caption: KLKs, SEMGs, Zn2+, endogenous protease inhibitors, and other pathological conditions in male accessory organs (**Table 1**)  Physiological functions of proteins in male accessory gland secretions potentially involved in regulating fertility in humans and rodentsSEMG1SVS7SERPINE2/PN1SPINK3/SPINK1No known orthologSPINLW1SPINK2SPINK5SPINK13KLK1KLK2KLK3KLK4KLK5KLK6KLK7KLK8KLK10KLK12KLK13KLK14TGM4
Genes (16): KLK13 KLK6 SPINK13 SPINK5 KLK7 KLK5 SPINK2 KLK10 KLK14 EPPIN SEMG1 KLK4 KLK8 KLK12 TGM4 KLK1
